Source: Rummagene, which extracts columns of genes from supplementary tables. Genes are given as human symbols even where the study used another organism, and not in the table's order.

Genes (39): MECP2, TRIM28, TMED10, CHUK, GOLPH3, ZNF614, KCNN4, SGF29, COG3, RNF6, DDX21, DUSP12, HOXC8, PTPN9, MED26, MGAT2, ATP4A, HGS, SCAND1, DCPS, ZNF367, IST1, SLC12A5, COQ3, PPP2CA, ZNF780A, GOLGA3, WDR82, CTR9, TRAPPC8, FER, SET, COMMD10, RIPK2, AMFR, DCLRE1B, MTA2, NDUFS4, DHX15
Column: v1.xml-Table_1-Gene

Paper: PMC4969160
